Paper: PMC9006576
Source: Rummagene, which extracts columns of genes from supplementary tables. Genes are given as human symbols even where the study used another organism, and not in the table's order.

Column: 13045_2022_Article_1261.nxml--RNA_sensors
Caption: for safe and effective cancer immunotherapy, including some RNA-based agonists and small-molecule agonists (Table **4**)  Novel developed RNA sensor agonists in cancer immunityTLR3TLR7RIG-IMDA5TLR3, 8 and 9TLR7/8
Genes (7): DHX58, IFIH1, NOD2, RIGI, TLR3, TLR7, TLR8
